Paper: PMC12481919
Source: Rummagene, which extracts columns of genes from supplementary tables. Genes are given as human symbols even where the study used another organism, and not in the table's order.

Column: mmc1.pdf-2-Unnamed_0; mmc2.pdf-12-Unnamed_0
Genes (8): DDR2, KDR, KIT, MET, NRAS, PIK3CA, STK11, TP53

Column: mmc1.pdf-3-Unnamed_0; mmc2.pdf-13-Unnamed_0
Genes (7): ATM, FGFR3, JAK3, KIT, KRAS, MET, TP53

Column: mmc1.pdf-4-Unnamed_0; mmc2.pdf-14-Unnamed_0
Genes (6): ATM, DDR2, JAK3, MET, STK11, TP53

Column: mmc1.pdf-5-Unnamed_0; mmc2.pdf-15-Unnamed_0
Genes (6): ATM, FGFR1, JAK3, PTPN11, RB1, TP53
